Paper: PMC12859942
Source: Rummagene, which extracts columns of genes from supplementary tables. Genes are given as human symbols even where the study used another organism, and not in the table's order.

Column: 12974_2025_3671_MOESM1_ESM.pdf-1-Unnamed_0
Genes (19): AMBP BECN1 BSG COL18A1 DDC DMPK EPX FOXP2 GCG HRH2 INPP5D ITIH4 MMP7 PDP1 SFTPA2 SLC2A4 SLC6A2 SULT1A3 TMCO1

Column: 12974_2025_3671_MOESM1_ESM.pdf-1-Unnamed_1
Genes (19): ADRB2 AGT AGTR1 APOB CCL2 CSF3 EDN1 ELN EPO GBA1 GFAP GPT NPPA PLAT REN SERPINE1 TTN TTR VEGFA

Column: 12974_2025_3671_MOESM1_ESM.pdf-1-Unnamed_2
Genes (16): ADORA1 AFP CHI3L1 CS DYNC2H1 FABP1 HTR3A LRP2 LTBP2 MAOB MB MYOC RPS27A SFTPA1 SLC2A3 XRCC1

Column: 12974_2025_3671_MOESM1_ESM.pdf-1-Unnamed_3
Genes (18): ABCB7 ACP3 ADORA3 ADRA2A AOC1 BPI C5 CNBP CYP11B1 FBLN5 GRK2 GRP MMP10 MYOCD PTAFR SAA4 SLC5A1 SRF

Column: 12974_2025_3671_MOESM1_ESM.pdf-1-Unnamed_5
Genes (18): ABCD1 AGO2 BCL2 BDNF C1D CBS ECM1 GLRA1 IGFBP7 INS MMP9 NCOA3 OGA SHANK2 SOD1 STH TAC3 VASP

Column: 12974_2025_3671_MOESM1_ESM.pdf-1-CCH
Genes (17): ACE2 APOL1 CDKN3 CHRNA3 CLU COL1A1 DBH EDNRB GJB2 GNB3 GSTT1 HCRT NAGLU OTC RBP4 SFTPD SIRT1

Column: 12974_2025_3671_MOESM1_ESM.pdf-1-Unnamed_6
Genes (13): ADD3 CERCAM CUBN CYBA CYBC1 FNBP1 FOLR1 GATM HTRA1 MBL2 PRKCH SPRYD7 TTC5

Column: 12974_2025_3671_MOESM1_ESM.pdf-1-Unnamed_7
Genes (17): ACHE ANGPT2 ATP1A2 C11orf65 CD34 DNMT1 ERCC2 GLUL GNAS GSN KDR PARP1 SERPINI1 SLC17A5 SST TARDBP TSPO

Column: 12974_2025_3671_MOESM1_ESM.pdf-1-Unnamed_8
Genes (18): ALG14 ARCN1 CTRC FCGR2A GFI1 HLA-B HLA-DPB1 IL1R1 IL1RN NCF2 PDCD10 PDGFRB PIK3CA QARS1 SGO1 STAT1 TNF TREX1

Column: 12974_2025_3671_MOESM1_ESM.pdf-1-Unnamed_9
Genes (12): ALG14 BCAP31 BCR CST3 CTRC CYBB GFI1 HMOX1 NCF4 NOTCH3 SLC6A8 SNAP29

Column: 12974_2025_3671_MOESM1_ESM.pdf-1-Unnamed_12
Genes (12): ALG14 CD36 GFI1 IL1RN PDGFRB PIK3CA QARS1 SGO1 STAT1 TAF8 TNF TREX1

Column: 12974_2025_3671_MOESM1_ESM.pdf-1-Tubuloside_B
Genes (20): ADRA1A ADRA1B ADRA1D BCHE CCNE2 CDK2 CHRM1 CHRM2 CHRM3 CHRM4 CHRM5 CYP19A1 DNM1 ENPP2 GRIN1 GRIN2A KDR MET SMO SPHK2
